Paper: PMC4979118
Gene lists read by software from the paper's tables and supplementary files (Rummagene). Names were converted to human gene symbols, whatever the organism studied; row order is not kept.

Column: 12864_2016_Article_2996.nxml--Mammals
Caption: Atg proteins in M. rosenbergii transcriptomes (the eyestalk, CNS, and ovary combined datasets) revealed 4**1**  Atg transcripts present in M. rosenbergii transcriptomes in comparison with Atg genes of mammals and yeastULK1ATG13ATG17ATG9A, BATG18VPS34VPS15ATG6 (VPS30)ATG14VPS38ATG12ATG5ATG16ATG7ATG10MAP1LC3B/LC3BATG8ATG3ATG4ALFY/WDFY3ULK2
Genes (14): ATG10 ATG12 ATG13 ATG14 ATG3 ATG5 ATG7 PIK3C3 PIK3R4 RB1CC1 ULK1 ULK2 UVRAG WIPI1
